Paper: PMC8261504 (part 70 of 183)
Source: Rummagene, which extracts columns of genes from supplementary tables. Genes are given as human symbols even where the study used another organism, and not in the table's order.

Column: ADVS-8-2101458-s013.xlsx-S_Table_8_3_GSE21032-Unnamed_222
Caption: Supporting Table 8.3  Click here for additional data file
Genes (359): AAK1, ACBD5, ACOT9, AKIRIN2, AKT2, ALAS1, ALDH1A2, ANP32A, AP3S1, APAF1, APOE, ARF6, ARHGAP45, ASAH1, ATF5, ATP1B1, ATP6V1A, BAG3, BBS7, BCL11B, BCL2L1, BCL3, BCL9, BCLAF1, BDP1, BIRC3, BKGD, BRD2, C1QBP, C3, C5, CA12, CA4, CACUL1, CARHSP1, CASP12, CATSPERG, CCDC159, CCND1, CCR1, CD209, CD96, CDH2, CDKN1A, CEBPD, CEMIP2, CENPA, CES3, CFB, CHST2, CKS2, CLCN7, CLIP1, CNBP, CNPY3, CORO2B, COX7A1, COXFA4L3, CP, CREB1, CRYZ, CSNK2A1, CTSC, CTSD, CTSS, CUL5, CXCL1, CYB5R4, CYCS, CYP1A2, CYRIA, DAPK1, DBF4, DDAH2, DDX1, DEDD, DEK, DESI2, DLC1, DNAAF5, DNAJA4, DOCK1, DPM3, DPYSL3, DRC11, DTX2, E4F1, EED, EGFL7, EGR1, EHBP1, EIF2B3, ELMO1, EMP2, ENPP3, EPCAM, EPHA1, EPOR, ETAA1, EVL, FAF2, FAH, FAM110A, FANCI, FCMR, FGD1, FGF13, FGF20, FIBCD1, FIRRM, FLNA, FN1, FNBP1, FOLR2, FSAF1, GABBR2, GADD45B, GCLM, GCNT2, GFUS, GIMAP1, GLIPR1, GNL3L, GPR174, GPR21, GSTA4, GSTO2, GYG1, GZMB, GZMH, H2AX, HADHA, HAPLN1, HES2, HIP1, HLA-DRB1, HMGA2, HOXA5, HOXA9, HOXB5, HSPA5, HSPB8, HSPD1, HTRA3, HUS1, ICA1, ICAM3, ID4, IDH3A, IFIH1, IFITM1, IFRD2, IGFBP5, IKZF5, IL12B, IL17RA, ILRUN, IMPA2, INHA, ISG20L2, JUNB, KAZN, KCNH4, KCNK15, KDM6A, KIAA0408, KIF13A, KIF18A, KLF6, KRAS, KRT10, KRT16, L1CAM, LGR5, LMNB1, LOXL3, LRRC59, LYRM7, LZIC, MAGED1, MAGIX, MAP1LC3B, MAP3K7, MAPKAPK3, MATN2, MBD4, MCM5, MEST, MFN1, MGAT3, MID1, MINDY1, MMP11, MS4A7, MSRA, MSRB1, MT2A, MTHFD2L, MTREX, MXRA7, MYH1, MYO1C, N4BP1, NCOA3, NCOA7, NDUFS2, NDUFS3, NEBL, NEMP1, NFIL3, NKRF, NOLC1, NPAS2, NPRL3, NPY5R, NQO1, NR2F1, NR3C1, NRIP1, NRTN, NSD1, NUAK2, NUDT21, NUP50, NUP58, NUSAP1, OGDH, OR4K17, OR51F1, OR5B12, OSER1, PAFAH2, PAPOLA, PDE1A, PDGFC, PDHB, PELI2, PEX3, PFDN2, PHLDA1, PI3, PIGL, PIP4K2B, PLAGL2, PLCB4, PLEKHG3, PLIN2, PLS1, PLXNA2, PMAIP1, POLA1, POLR3G, POLR3K, PPIC, PPIL1, PPP2CA, PRIM1, PRKCG, PRMT5, PROM2, PRSS8, PSMB7, PTGER4, PTPN4, PURA, RARRES1, RASA4, RBMS1, RBMXL2, RFK, RGS3, RHBDF2, RNF13, RNF167, RPA2, RPA3, RPL17, RPS24, RUFY3, RUNX1, RXRA, S100A9, SAA4, SAMD9L, SAV1, SCUBE2, SDC4, SEC24D, SEC31B, SEC61A2, SEMA5A, SERPINF1, SFRP1, SIK1, SLC1A5, SLC1A6, SLC25A11, SLC25A13, SLC27A6, SLC35B4, SLC39A5, SLC6A15, SMAD5, SNRPC, SOCS2, SOCS3, SPRED1, SRD5A2, STEAP1, STEAP2, STEAP3, STK32B, SURF1, TANK, TCTA, TEN1, TEX13B, TGFB3, THRA, TJP2, TNFAIP3, TNFRSF10B, TOP2A, TPD52, TPM1, TRIM22, TRIM29, TRIM58, TRIM63, TRIP13, TSC22D3, TSG101, TUBA4A, TUBB6, TXLNA, UBE2S, UBE2W, UBE3A, UFM1, UHRF2, ULBP1, UNG, UTRN, UTS2, VAMP4, WEE1, XRCC6, YAF2, YES1, YWHAB, ZBTB5, ZC3H11A, ZCWPW1, ZFTA, ZMYND8, ZNF202, ZNF254, ZNF385A, ZSCAN9

Column: ADVS-8-2101458-s013.xlsx-S_Table_8_3_GSE21032-Unnamed_223
Caption: Supporting Table 8.3  Click here for additional data file
Genes (353): AAR2, ABCA4, ABCB1, ABCC5, ACHE, ACOT7, ACSL3, ACTL6A, ADCY8, ADD2, ADISSP, AFAP1, AGFG2, AIF1L, AKT3, ALDH2, ANKRD28, AP1S1, APOF, ARG2, ARHGAP25, ARHGEF11, ARHGEF12, ARL5A, ARMC6, ASB4, ATF3, ATP10D, ATP13A3, AURKB, AXL, B4GALNT2, BAG3, BAIAP2L1, BAP1, BAX, BCAN, BCLAF3, BHLHE40, BMS1, BOLL, BSPRY, BTG1, BTG2, BTK, C1orf56, CACNA1G, CACNA1S, CCDC88A, CCDC88C, CCT8, CD70, CDCA8, CDIPT, CDK13, CDK2, CDKN2A, CEACAM1, CFLAR, CMPK2, CNR1, COL1A2, COL2A1, COL5A2, CORO2B, CPM, CPSF7, CREBBP, CRYZL1, CSTB, CSTF1, CTSD, CTSE, CXADR, CXCL1, CXCL2, CXCL3, CYP26A1, CYTH1, DAAM1, DAP3, DAZAP1, DCTN5, DDAH1, DDAH2, DDX23, DEPDC1B, DIPK1A, DUS4L, DUSP1, ECI1, ECI2, EEF1A2, EEF1D, EEIG1, EIF2B2, EIF4G2, ELAPOR1, EPHA4, ERRFI1, EXO1, F11R, FABP1, FCGR3B, FHDC1, FOXA2, FOXF1, FRMD4B, G3BP2, GADD45A, GBP1, GCLC, GINS2, GNPDA2, GPBP1L1, GPR61, GRIN2C, GSTZ1, GTF2H4, H2AX, H2BC11, H2BC3, H4C4, HDGFL3, HEATR6, HEBP1, HECW2, HESX1, HIPK1, HIRA, HLA-DMA, HLA-DRA, HOXA1, HPDL, HPGD, HSP90B1, HSPA9, ID1, ID2, ID3, IDH1, IER5, IFIT1, IFITM2, IFNAR2, IGFBP2, IGFBP5, IL12B, IL1RAP, IMMP1L, IMMP2L, INHBA, IRAK1BP1, ISLR, ITGA7, ITGBL1, KANK1, KARS1, KCNJ11, KDM5D, KIF5A, KLHDC3, KLHDC8B, KLHL30, KRT34, LAMTOR4, LDLR, LMBR1, LMO2, LRCH3, LRRC8C, LRRFIP2, LUM, LUZP1, LY9, MACC1, MACIR, MAPRE2, MASP1, MED8, MFAP2, MGAM, MKI67, MMP24, MRPS28, MRTFB, MS4A6A, MSH2, MT1H, MTHFD2L, MTNAP1, MTTP, MYC, MYO1B, NBPF10, NDN, NDUFA11, NEFM, NFX1, NHERF2, NHSL3, NIP7, NMU, NOP16, NPIPB3, NR2F2, NR4A3, NSRP1, NT5C3B, NTS, NUP62, NUS1, NUSAP1, NXT2, OLFML2B, OR10G8, OR5AN1, ORMDL1, PAPPA2, PARM1, PARP1, PDE7A, PDXP, PEDS1-UBE2V1, PFDN4, PGAM1, PGK1, PHF14, PIEZO1, PIM3, PIMREG, PLAC1, PLCD1, PLIN2, PLK4, PLXNB1, PNO1, POFUT4, POLR1D, POLR1F, PPARGC1B, PPP1R14B, PPP2R3A, PPP3CA, PRAMEF12, PRF1, PRIM1, PRKCI, PRKD1, PRMT2, PRSS35, PSAP, PSMB8, PTGFR, PTHLH, PTK6, PTPN7, PWP2, RAD21, RAD51, RAE1, RAPGEF5, RBM41, RBM43, RCAN1, RCN1, RHOF, RHOG, RIPOR2, RNF144B, RNPS1, RPA3, RPL5, RPS25, RRAGA, RTL6, RUNX1, SAXO6, SEMA3B, SERPINA5, SERPINB2, SERPINF1, SERPINF2, SERPINH1, SFXN2, SFXN5, SGPL1, SH3BGR, SHROOM3, SIAH2, SINHCAF, SLC25A10, SLC25A4, SLC38A4, SLC43A1, SLC6A1, SLC7A11, SLFN11, SMAGP, SMIM5, SNX13, SPA17, SPG7, SPINDOC, SPOCK3, SPSB2, SRI, SRXN1, STIP1, STK32B, STX16, STX2, SYNCRIP, SYNGR3, SYNJ1, TAAR5, TBC1D1, TBC1D9, TEC, TESC, TFRC, TGFBI, THBS1, THOC7, TMEM254, TMX2, TNFRSF17, TNFRSF21, TOB1, TRAF1, TRIM3, TSEN15, TSHR, TSLIG2, TTK, TUBA4A, UBA52, UBAC1, UBB, UBE2E1, URI1, USP16, VEGFA, WWTR1, XCL2, YWHAE, ZBTB22, ZMYND10, ZNF135, ZNF430, ZNF732, ZNF750, ZNF829

Column: ADVS-8-2101458-s013.xlsx-S_Table_8_3_GSE21032-Unnamed_224
Caption: Supporting Table 8.3  Click here for additional data file
Genes (353): A4GALT, ABCA12, ABCB1, ABRAXAS2, ACLY, ACOT7, ADIPOR1, ADNP2, AFDN, AGPAT3, AGR2, AIRIM, AK4, AKAP13, ALCAM, ALDH1A3, ALDOC, ALPL, ANK1, ANXA2, APMAP, ARHGAP26, ARHGEF17, ASMTL, ATP1B3, ATP2A3, ATP2B1, ATP6V1B1, AXL, B3GALT1, BAIAP2L1, BID, BMP4, BMP7, BUB1B, C4BPA, C9orf152, CACNB1, CALML6, CBS, CBX1, CCL18, CD163, CD200, CD22, CD3E, CDC7, CENPF, CEP57, CFAP251, CFHR2, CHAC1, CKS1B, CLCN5, CLIC2, CLIC3, CLK4, CLN5, CLSTN1, CMTM5, CNN3, CNOT10, COBLL1, CPA3, CPSF1, CRABP1, CREBRF, CREBZF, CSNK1D, CTSL, CUL9, CXCL9, DAW1, DCK, DDOST, DDX21, DEF6, DHFR, DIABLO, DNAJC9, DPP4, EFNB3, EHF, EIF2B5, ENAH, EPB41L2, EPHB2, EPHB4, EPPK1, ERAP1, ERGIC1, ETFB, FAM20A, FAR2, FDFT1, FERD3L, FGD6, FHIT, FKBP3, FLOT2, FMNL2, FOXQ1, FXYD6, GADD45A, GATA2, GATAD1, GEM, GLA, GMPR, GNG5, GOSR2, GOT1, GPATCH4, GPR158, GRN, GSDME, GSE1, GTF3A, H2AJ, HECW1, HEMGN, HENMT1, HMGB1, HMGCS1, HOXB6, HTR3A, HVCN1, HYAL1, IDH1, IDNK, IFITM1, IFNAR2, IFNGR2, IL1B, IL7R, INHBB, INHBE, INO80C, INTS1, IRF7, ISOC1, ITGB3, JMJD6, KCNK1, KCNK2, KCNK6, KIAA2013, KLF3, KLF5, KLF6, KLHL22, KRT19, LAMB3, LAMP2, LAPTM5, LASP1, LCK, LHFPL2, LHX6, LIN28A, LNX1, LPAR2, LRP2BP, LRP8, MAP1LC3A, MAP2K4, MAPK6, MAPKAP1, MARK2, MBNL1, MCFD2, MCL1, MCM2, ME2, METTL1, MGAT3, MMP9, MRPL49, MRPL53, MRPS27, MSL1, MTCL2, MTF1, MTFP1, MTM1, MTMR4, NAB1, NACC1, NAE1, NDC1, NDST2, NDUFAF1, NDUFB3, NDUFV2, NET1, NFKB2, NFS1, NOL3, NPAT, NTSR1, NXT2, OCEL1, ODAD3, OR4D9, P2RX5, PAM, PAX9, PCTP, PDLIM2, PERP, PFDN5, PGR, PGRMC2, PHLDA2, PHLDA3, PIMREG, PIP5K1A, PJA2, PLCD3, PLPP6, PLXNB3, PNPT1, POMGNT1, PRICKLE1, PRPS2, PSMB10, PSMB8, PSMB9, PTEN, PTGIR, PTPN2, PTTG1, QTRT1, RAB23, RAB27A, RAB5A, RAD1, RAD51, RAD51C, RAD54L, RAP2A, RAPGEF2, RBM12, RBM41, RDH10, RDX, REEP5, RELA, RGCC, RGS16, RGS2, RGS5, RIGI, RNASEL, RNF148, RNF2, RPS26, RPS27, RPS6, RPS6KA3, RREB1, RUFY3, RUNX3, S100A13, S100A16, SAMM50, SART3, SCN2A, SCYL3, SEL1L, SELP, SEMA3C, SEMA6B, SERPINB1, SERPINB8, SERPINE2, SERPING1, SGCE, SKAP2, SLC12A2, SLC16A5, SLC18B1, SLC22A16, SLC27A2, SLC44A1, SLC50A1, SLC52A2, SLC6A3, SLC6A6, SLC75A1, SLITRK5, SMC3, SMC4, SMOC2, SNAI2, SNRPB2, SNX9, SOCS1, SOX7, SPON1, ST14, STK17B, STMN2, SYNM, TARDBP, TAX1BP3, TCF19, TCF3, TCF7L1, TDRD7, TEK, TEX261, TGFBR2, THBS1, TIMM44, TMEM268, TMEM65, TNFRSF10D, TNFRSF9, TNK2, TNNC2, TOB1, TOX, TP53AIP1, TPR, TPST1, TRAF2, TREX1, TSHR, TSPAN13, TSPAN31, TTK, TTPA, TUBB6, UBA1, UGCG, UMOD, UTP15, UTP25, VASH1, VWA5A, XBP1, XPO4, YPEL1, ZBTB16, ZFP2, ZFP3, ZFP69B, ZNF267, ZNF721, ZNF793, ZRSR2, ZWINT

Column: ADVS-8-2101458-s013.xlsx-S_Table_8_3_GSE21032-Unnamed_225
Caption: Supporting Table 8.3  Click here for additional data file
Genes (345): ABCA12, ABHD4, ABTB2, ADD3, ADH1C, AEBP2, AFF3, AGO2, AKR1C2, AKR1D1, ANAPC1, ANAPC5, APBB3, APPL1, AREG, ARHGAP1, ARID4A, ARL14EP, ATAD2B, ATF4, ATP1A1, ATP6V1B2, ATR, B3GNT3, BCAM, BFAR, BIVM, BMP7, BNC1, BNIP2, BRWD1, C1D, C1QBP, C4BPB, CACNB2, CALM1, CAPN6, CASP4, CBLB, CCDC80, CCNH, CCR1, CD164, CD55, CD59, CD83, CDC25C, CDC37L1, CDCA2, CDK1, CDK5R1, CDKN2D, CENPL, CHAF1A, CHMP2A, CHST1, CHST2, CITED2, CLU, CNPY3, COL1A2, CPQ, CRELD2, CSK, CTSC, CTSV, CUX1, CXCL1, CXCL16, CYP2D6, CYP4F2, DEPP1, DESI1, DEXI, DGKA, DLGAP1, DLGAP5, DNAJB5, DOCK11, DOCK6, DOT1L, DPRX, DSP, DSTN, DUSP12, DUSP4, DXO, DYNLT3, E2F2, EFCAB14, EGF, EHD1, EIF2AK1, EIF2S2, EIF3H, ELL2, EML4, ENTPD1, EPPIN, ETV4, F11R, F2RL2, FBXW7, FCHSD2, FFAR2, FMR1, FOSL1, FOXE3, FOXJ3, FRYL, GABARAPL1, GAD2, GAGE5, GALNT3, GAMT, GJB1, GLS, GPR107, GPR37L1, GRB2, GTPBP4, H4C12, H4C3, HAS3, HAUS1, HAUS6, HAVCR1, HDHD3, HEXB, HIPK3, HLA-DQB1, HMGA1, HOMER2, HOXD9, HP1BP3, HRAS, HSP90B1, HSPA1L, ID4, IDNK, IFIT3, IFITM10, IFNE, IGFBP7, IL11, IL1B, IL20RA, IL37, INAVA, INHBC, ITGAD, KCNN4, KCNQ1, KDELR3, KIF16B, KIFC2, KLF10, KLF7, KLHL24, KMT2A, KNG1, KRT6A, KYAT3, L1CAM, LARP7, LCK, LCP2, LDLR, LDLRAD3, LGALS3BP, LGALSL, LIMCH1, LOXL1, LRP6, LRRK2, LSM10, LSM2, LUZP1, MAGEA10, MAN1A2, MAPKAPK3, MAPKBP1, MAT1A, MCM2, MEGF9, MGST2, MRPL11, MRPL44, MRPL50, MSC, MSRB1, MT1HL1, MTCL2, MTTP, MVD, MYL6, MYO1B, NCAPD2, NDUFA9, NDUFS8, NEDD8, NEK7, NFKBIA, NHSL3, NPR3, NR2F1, NSMCE1, NT5E, NXT2, OFD1, OMD, OPRD1, OR10V1, OR52N1, OSBPL8, PARP8, PASK, PCNA, PCYT1B, PDCD2, PDK1, PDXK, PGAM5, PGM3, PHLDA2, PIGC, PIK3R3, PIP4K2A, PITPNM2, PKM, PLA2G5, PLEKHJ1, PM20D2, PON2, PPARA, PPAT, PRDX4, PRDX5, PRKAA1, PRPF4, PRRG3, PSMB10, PTGER2, PTGES3, PXMP2, QPRT, RAD51, RAD51AP1, RARA, RASSF8, RCBTB1, REEP4, RHOU, RIPK4, RNF103, RNF183, RPA4, RPL19, RPN1, RPP25, RPS27, RPS27A, RREB1, RTL8C, RWDD2B, S100A12, SACS, SANBR, SATB1, SDR39U1, SEPHS2, SEPTIN4, SERPINE2, SERPINH1, SERTAD3, SESN3, SET, SFRP1, SH3BGR, SIAH2, SIGMAR1, SIRT4, SLC12A1, SLC4A4, SLC68A1, SLC6A11, SLC6A8, SLC6A9, SMARCA2, SMIM3, SNCA, SNCAIP, SNRPD2, SNX30, SOAT1, SOCS6, SOX4, SP110, SPAG8, STARD7, STC2, STMN1, SYT1, SYTL3, TAF11, TAP1, TCAIM, TDP2, TIAM2, TIMP3, TLX1, TM4SF1, TMEM150C, TMEM184C, TMEM79, TNFAIP3, TNFRSF21, TNFSF8, TOM1, TRAF3, TRAF6, TREM2, TRIM31, TRIP6, TSBP1, TSC22D3, TST, TTR, TXNDC9, TYROBP, UBE2L6, UBFD1, UBL5, UHRF1, UPP1, VIPR2, WAPL, XBP1, ZCCHC24, ZNF428, ZNF43, ZNF432, ZNF776, ZNF8, ZWINT

Column: ADVS-8-2101458-s013.xlsx-S_Table_8_3_GSE21032-Unnamed_226
Caption: Supporting Table 8.3  Click here for additional data file
Genes (343): A2M, ABCA5, ABHD17B, ABHD17C, ABHD6, ACBD4, ACOT9, ACOX1, ACTA2, ADAM17, ADAP1, ADGRG2, ADGRL2, AKR1B1, ALAS1, ALB, ALDH1A1, ALDH1A3, AMPD2, ANKLE2, ANPEP, AP3M1, APOF, APOO, ARHGAP10, ARHGAP22, ARID5B, ARLN, ATG2A, ATP11A, ATP1B1, ATP6V0C, ATP6V0E1, ATXN7L1, BCS1L, BHLHE40, BOK, BST2, BTBD1, BTBD8, C1S, CACNA1A, CACNA1I, CACNB3, CACUL1, CAPG, CBFA2T2, CBFA2T3, CBR1, CCL1, CCL5, CCND3, CCT3, CD28, CD79B, CDC23, CDK2, CEBPZ, CEMIP2, CENPI, CERS6, CGGBP1, CHD9, CHEK1, CHRDL1, CLCA1, CLCN2, CLDN3, CLEC11A, CLGN, COG1, COXFA4L3, CPLX1, CRABP2, CREB3L2, CST3, CXCL12, CXCL3, CXCR3, CXCR4, CYP51A1, DAZ1, DDB2, DHFR, DHRS3, DHTKD1, DIDO1, DLAT, DNAJC12, DOCK10, DPYSL3, DSCC1, DTX3L, DUSP9, ECPAS, EFNB2, EGFL6, EIF1AY, EIF2S2, EIF3E, EIF4EBP2, ENO3, ENPP4, ENTPD4, ENTPD6, EPCAM, EPHA5, ERCC1, ERI1, ERLIN2, ERP29, EXOSC8, FAM217A, FARSB, FBL, FH, FHIP1B, FKBP9, FLNB, FRYL, FUT8, G0S2, GAP43, GDA, GDPD1, GHR, GINS1, GIPC1, GLCE, GLMP, GP5, GRB10, GRK5, GSTP1, GTF3C6, H2AC11, HCK, HLA-DOB, HMGB2, HOGA1, HRAS, HRH1, HRH4, HSPA14, ID3, IFRD2, IGF1R, IL13RA2, IL1B, INHBE, IPO7, ISG15, JAM2, KCNE3, KDM4B, KIF11, KLF2, KLF3, KLHL30, KLHL8, LAMC1, LAMC2, LCP2, LETMD1, LGALSL, LHFPL6, LNPEP, LRRC17, LRRC34, LRTM3, LYN, MAFF, MAP1LC3B, MED13L, MEF2A, MEIS1, MEIS2, MFSD2A, MGP, MIMS1, MMUT, MRFAP1L1, MRM3, MRPS15, MRPS7, MS4A1, MSI2, MTAP, MTERF1, MTG2, MYO1F, MYOM1, NAB1, NAMPT, NDC80, NFATC1, NFE2L2, NFKBIA, NFYB, NFYC, NIPA1, NOTCH2, NRP1, NTRK3, NUP153, NWD2, ODAD2, OPRK1, OR5M8, OR6X1, OSBPL3, OTULINL, PACSIN1, PARK7, PARVA, PCDHGA4, PCYT2, PDE3B, PEG10, PGLYRP1, PHF3, PHLDA1, PIGA, PIM2, PLEKHF1, PLK1, PLOD2, PLSCR4, POLR1D, POLR2L, POPDC3, PPARA, PPBP, PPP1R11, PRAMEF8, PRC1, PRCC, PRDX4, PREX1, PRKRA, PRSS57, PSMB9, PSMC1, PSMD14, PTAFR, PVALB, R3HDM2, RAD54L, RASIP1, RASSF4, RASSF7, RBBP8, RMC1, RMI1, RPL10A, RPL14, RPS24, RPS27A, RPSA, RRM2, RTKN, SCAND1, SCARF2, SDHB, SEC14L1, SEC23IP, SEMA6A, SERPINI1, SIN3A, SKIL, SLC25A1, SLC25A12, SLC25A5, SLC27A2, SLC2A5, SLC35B1, SLC44A1, SLC5A6, SLC6A12, SLC9A6, SMAD7, SMARCD2, SMC4, SMG5, SNRNP48, SOS1, SPC25, SPIN4, SRD5A2, SSTR2, STAG1, STRN3, SUMO1, SUSD6, SYCE1, TARDBP, TBC1D3G, TCEA3, TGM2, THBS2, THYN1, TIMP2, TINAG, TMEM54, TMSB4X, TNIP1, TOM1, TOMM34, TOP2A, TPK1, TPX2, TRAF6, TRAPPC9, TRIM3, TRIM44, TUBB4B, UBC, UBE2D1, UBE2H, UBE2L6, UBE2S, UGT8, UPB1, USF3, USP10, USP13, VIPAS39, VIPR1, VXN, WDR12, WDR41, WDR90, WWC3, XBP1, ZCCHC2, ZFAND1, ZHX3, ZNF14, ZNF217, ZNF37A, ZNF638, ZNF644, ZNF71

Column: ADVS-8-2101458-s013.xlsx-S_Table_8_3_GSE21032-Unnamed_227
Caption: Supporting Table 8.3  Click here for additional data file
Genes (341): ADAM19, ADAMTS9, ADNP, AGAP1, AHCTF1, AK7, AKR1C3, ALS2, AMFR, ANG, ANKRD34B, ANKRD52, ANXA9, APOBEC3B, ARHGAP45, ARHGAP5, ARHGDIB, ARHGEF7, ARMC6, ASB15, ATP2B3, ATP6V1C1, AVEN, AVL9, BCL3, BCL7A, BDH1, BNIP3L, BUB1B, C1QA, C1RL, C4A, CACNB4, CAP1, CCAR2, CCP110, CD180, CD24, CD300C, CD47, CD8B, CDC16, CDK1, CDK5, CDK7, CDKN3, CEACAM5, CETN2, CHN2, CLIP1, CNP, COL6A1, CPNE7, CRIP1, CSF3, CSNK1E, CTNNB1, CXCR5, CYBB, DCP1A, DDIT3, DDX60, DECR2, DEDD2, DGKI, DHX9, DIMT1, DLST, DNAJC5B, DNM1, DPEP3, DUSP8, E2F8, EBNA1BP2, EDEM1, EDNRA, EFNB2, EIF2S1, ELFN2, ENTR1, EOLA1, EPB41L4B, ERAL1, ERCC2, ERG28, ERN1, EVC, EXOC3, EYA2, EYA4, FAM111A, FAM20A, FAM32A, FAXDC2, FGF3, FLI1, FLNB, FLRT2, FNBP1, FOXA1, GAL3ST1, GALM, GALNT14, GAS6, GATA3, GDF15, GFPT1, GHITM, GINS2, GLA, GLIPR2, GLMN, GNA11, GPATCH2L, GPLD1, GPR101, GPR156, GRB10, GTF3A, GZMK, H2AX, H2BC11, HCRT, HDAC9, HLA-A, HLTF, HNRNPUL1, HOXD9, HSPA1B, HYAL2, ICAM2, IDH1, IDUA, IER2, IFI27, IGFBP5, IKBKB, IL10, IL7, ING1, INS, INTS6, IPPK, IRF7, IRF8, IRGQ, ISG20, ITGA5, KIAA1614, KIF3A, KLF12, KLHL24, KLK6, KPNA3, KRABD4, KRT6A, LAMC1, LAMP1, LBR, LETMD1, LGALS1, LIG1, LILRB2, LILRB5, LMTK2, LRRC8E, LTBP2, LYN, MAPRE2, MAST1, MCM10, MECR, MEF2C, MEIS2, MEOX1, MICB, MIXL1, MMP11, MOB1B, MRTO4, MT1G, MTA1, MTHFD1, MUC20, MVD, MXRA7, MYCN, MYL4, MYO1A, MYO5B, NASP, NCOR1, NCS1, NDC1, NDC80, NDUFAF4, NDUFAF7, NDUFB2, NET1, NLRC4, NME2, NR2F1, NREP, NUAK1, OBSL1, OGFRL1, OPRL1, OPTN, OR5M3, OR6M1, OTUB2, PABPN1, PAPOLA, PDE4C, PDK1, PEX3, PIGC, PIP4K2A, PIR, PJA2, PLA2G3, PLEC, PLEKHO2, PLK2, PLK4, POLE, POLH, POLR2A, PPARG, PPM1D, PPP2R5B, PRKCA, PSCA, PSMB8, PSMC2, PURB, QSOX1, RAB11FIP1, RAB29, RAD54L, RAMP3, RANBP17, REN, RFLNB, RIC8B, RIDA, RIN2, RIPK4, RIT2, RPL22L1, RPL36AL, RPRD1B, RPS28, RPS6KA3, RRP12, RWDD2A, RXFP1, S100A6, SAP30BP, SART3, SCFD1, SCN1B, SCO2, SEC11A, SEC11C, SEC61A1, SELENOW, SENP7, SERPINA3, SERPINI2, SET, SHMT1, SLC12A4, SLC18A2, SLC1A5, SLC22A9, SLC38A12, SLC39A6, SLC39A8, SLC3A2, SLC4A1AP, SLC7A7, SMTN, SNX16, SOX12, SPEG, SRP9, SSB, ST14, STARD10, STING1, STK39, STN1, STON2, SUCLG2, SV2B, SYNGR1, SYNJ2, TAF4, TAF9B, TBCD, THOC2, TIPIN, TMEM156, TMEM37, TMEM45A, TMPRSS3, TNFRSF10A, TNK2, TOMM20, TPST1, TRA, TRAPPC12, TRIM52, TRIP6, TSC22D1, TSKU, TUBA4A, TXNIP, TYK2, UBE2D3, UBE2N, UCK2, UGCG, USP1, USP46, VEGFA, WDFY3, WDR36, WDR45, WEE1, WIPF1, WNT5A, XBP1, XPNPEP3, ZC3HAV1, ZCCHC8, ZHX1, ZNF263, ZNF326, ZNF618

Column: ADVS-8-2101458-s013.xlsx-S_Table_8_3_GSE21032-Unnamed_228
Caption: Supporting Table 8.3  Click here for additional data file
Genes (342): AASS, ABCA3, ABCB8, ABCC5, ACO2, ACSL6, ADAM17, ADAM9, ADAMTS1, ADD3, ADGRB1, ADH1C, ADNP, AEBP1, AGPAT1, AK2, AKIP1, ALDH6A1, ANG, ANKRD28, APOBEC2, APOD, APPBP2, ARMCX1, ARRB1, ASXL2, ATP6V1E1, ATP7A, ATXN7L3B, AURKAIP1, AVPI1, B4GALT4, BACH2, BAX, BCAR3, BCORL1, BIRC5, BNC1, BNIPL, BRCA1, BTG1, BUB1B, C4BPA, CCDC68, CCR1, CD27, CD5, CD55, CD63, CD9, CDC7, CDCA4, CDK14, CDKN1A, CEBPA, CEBPB, CELF1, CELF2, CERS1, CERS6, CFAP47, CHID1, CHMP2A, CLEC7A, CMAS, CNPY2, COL7A1, CPEB4, CRELD2, CRIP2, CSF2, CTSH, DDIT4, DECR2, DENND5A, DERL1, DGKD, DHX29, DNAJA3, DPP3, DSTN, DTL, DUSP6, ECI2, EFHC2, EID1, EPAS1, EPB41, EPHA1, ERAP2, ERCC6L, ETFA, FAM3A, FASN, FBXL5, FCRLA, FKBP15, FMNL1, FOXA1, FSCN1, FSTL3, FZD5, G6PC2, GATA3, GATM, GFUS, GGA2, GGNBP2, GNA12, GNAS, GNB4, GP1BA, GREB1, GSTA4, GTPBP3, GUK1, HAT1, HBEGF, HEATR1, HERC2, HILPDA, HIPK2, HK2, HLA-DOB, HNRNPDL, HSP90AA1, HSP90AB1, ID1, IER5, IFI44, IFNG, IGF2, IGFBP3, IL11, INF2, INS-IGF2, INTS9, ITPR1, JUP, KBTBD6, KCNMA1, KDM7A, KISS1, KLF4, KMO, KRT18, KRT6A, KRT7, LANCL3, LCP1, LDLR, LDLRAD4, LITAF, LLGL2, LMBRD2, LMCD1, LNX1, MAD2L1, MBD4, MBP, MDM2, ME3, MED1, MFSD1, MGST2, MICOS10, MLH1, MNS1, MOK, MPHOSPH9, MRPL13, MRTFA, MTAP, MUC7, MVK, MYH9, NAB1, NAGK, NCAPH2, NDUFS2, NFAT5, NMRK1, NPEPPS, NPM3, NPS, NPVF, NRCAM, NUCLEOLIN, NUDT9, OPRM1, OR10G4, OR5M11, PAEP, PAN2, PARP1, PCBP1, PCDHA9, PDAP1, PDE4DIP, PDHX, PF4, PHLDA3, PHYHIP, PIGF, PIKFYVE, PINX1, PLAUR, PLCB2, PLCB4, PLEK, PLEKHB1, PLEKHG3, PLXDC2, PLXND1, PMAIP1, PMEL, PMM2, POLD4, POLR1G, PPIL1, PPP4R2, PRAMEF10, PRDM1, PRKCD, PRKRA, PRPS2, PSAT1, PSMC3, PSRC1, PTAR1, PTPRE, PWP2, PYROXD1, RAB5C, RAC2, RALGDS, RANBP9, RBM47, RC3H2, RCC1, RCOR1, RGS1, RNASE4, RNF212, RPH3AL, RPL23, RPL28, RPS29, RRP12, RUFY2, S100A10, SCRT2, SDC4, SDHD, SEC13, SERPINA3, SERPINF1, SERPINI2, SGMS2, SHMT2, SKA1, SKA2, SLC18A3, SLC1A5, SLC20A1, SLC22A9, SLC25A40, SLC25A46, SLC35H1, SLC3A1, SLC7A11, SLC7A6, SLPI, SMPDL3B, SOX13, SPART, SPINT3, SPP1, SRD5A1, SRPRB, SSX3, ST8SIA4, STAT1, STAT6, STC1, STIL, STX11, TAAR2, TCF15, TCF7L1, TCL1A, TENM2, TENT5A, TFAP2C, TGIF1, THBS2, TIMP2, TM4SF18, TMPRSS7, TMX4, TNFAIP2, TNFRSF9, TNFSF4, TNIP3, TOMM34, TPP1, TPT1, TRH, TRIM2, TRPS1, TSPAN13, TSPAN4, TUBB, TUBGCP3, UBA2, UBA52, UCHL5, UPP1, UROS, VAMP5, VEGFA, VIRMA, VPS11, VPS13D, WASL, WDR45B, WNT10A, WNT7A, XIAP, XPNPEP1, XRCC3, YES1, ZMPSTE24, ZMYM5, ZMYM6, ZNF226, ZNF354B, ZNF473, ZNF516, ZNF703, ZNF93, ZNHIT3

Column: ADVS-8-2101458-s013.xlsx-S_Table_8_3_GSE21032-Unnamed_229
Caption: Supporting Table 8.3  Click here for additional data file
Genes (346): ABCA1, ACLY, ACTR3, ADAP2, ADGRG2, AGBL5, AIF1, AK8, AKAP1, AKR7A2, ALDH8A1, ALDOC, ALPK2, AMOT, AMZ2, ANXA10, AOAH, APOA1, APOB, APOBEC3C, ARRB2, ARV1, ASMTL, ATP2B1, ATP6V0B, B4GALT3, B4GALT5, BET1, BEX5, BIRC5, BLM, BMP2, BNIP3L, BTN3A1, BTRC, C3, C4BPB, C6, C6orf62, CABYR, CACNB2, CADM3, CAMSAP1, CAMSAP3, CAPNS1, CAPZA3, CARTPT, CCDC92, CCNG1, CCPG1, CCT2, CD68, CD72, CD9, CDH11, CDH3, CDK17, CEBPA, CEMIP, CENPA, CENPK, CEP170, CHMP2B, CIDEB, CILK1, CIMIP1, CITED2, CKLF, COA8, COL18A1, COMMD5, COPS3, COTL1, CPE, CPS1, CRADD, CTSC, CUL4B, CXADR, DACH1, DIS3, DLAT, DOCK4, DPM2, DUSP15, EBP, ECM2, EFHD1, EIF2S1, EIF5B, ELL2, EMP2, EPHA4, EPHB4, ERCC8, ERP29, ERVW-1, ESRP1, ETNK1, ETV5, EYA3, F3, FAM110B, FAM151B, FAM171A2, FAM181B, FAM3C, FBXW4, FCGR2B, FEN1, FERRY3, FGFR1OP2, FOSL1, FOSL2, FOXO4, FRMD4B, FRY, GADD45B, GALNS, GALNT3, GEN1, GFUS, GIGYF1, GINS1, GLA, GLMP, GMPR, GOSR2, GRM4, GSTA4, GYS1, H2AC11, HAUS6, HEXB, HLA-DPB1, HMGA2, HOPX, HOXB9, HOXC9, HS3ST6, HSPA1B, HSPA2, HSPA9, IFI44L, IFNGR1, IFT74, IGF2R, IKZF4, INSL3, INSR, KCNG1, KCTD14, KDM5B, KIAA0040, KIF1C, KLHDC10, KPNA1, KRT17, LAMTOR4, LAT2, LDLR, LMCD1, LPAR2, LPXN, LRRC20, LRRC58, LTB4R, LY6E, MALL, MCF2L2, MCM6, MED12, MED18, MED22, MET, METAP1, MFSD12, MGAT2, MGLL, MPL, MPP7, MPZ, MRPL38, MSMO1, MTAP, MYH14, NAALAD2, NDUFB5, NEFM, NHLH2, NIPAL4, NME7, NQO2, NR1H2, NR4A2, OPN1LW, OR10G7, OR5K2, ORM1, OSBPL2, OXCT1, OXT, P4HA1, PABPC1, PADI4, PAPPA, PAX7, PCDH9, PCDHGC4, PDGFC, PHACTR2, PHF3, PHLDA3, PIGH, PIK3IP1, PIN4, PIR, PKP4, PLEKHG1, PLK1, PLXDC2, PNP, POLR2C, PON2, PPFIA1, PPID, PRDX3, PRDX4, PRKAG2, PRKX, PROX1, PRRT3, PSD, PSMB6, PSMB9, PSMC4, PSMD11, PSPH, PTPRF, PTS, PUM2, PWP2, PYROXD2, RAB15, RAB29, RAD1, RALGDS, RBM25, RBM4, RDH11, RFC5, RFTN1, RGS7BP, RICTOR, RNF14, ROPN1L, RPL30, RPL32, RPS19BP1, RPS6KA1, RRAGD, SCAMP5, SCFD1, SENP6, SERBP1, SERPINB4, SET, SETMAR, SGK1, SGPP1, SGSM2, SH3TC1, SHMT1, SHPK, SIDT1, SKIC3, SLC12A9, SLC13A2, SLC22A2, SLC4A7, SLC6A8, SLC9A6, SLF2, SMAD7, SNRPA1, SNRPD3, SNW1, SOCS3, SPAM1, SPARC, SPDL1, SPRY2, SPTBN1, SQSTM1, SRSF3, ST6GAL1, STC1, STX18, STXBP2, STYK1, SYT12, TBK1, TCAF1, TEAD1, TLE1, TM2D2, TMBIM6, TMPRSS12, TNFAIP8, TNFRSF12A, TNFRSF21, TNFSF13, TP53INP1, TPCN1, TPO, TRAIP, TRIM26, TRRAP, TSPAN1, UAP1, UBA7, UBE2A, UBE2L6, UBR3, UBXN1, UCK2, UNC119, USP34, VEGFC, VIPR2, VPS11, VPS41, WTAP, WWC1, XPNPEP2, ZC3H6, ZC3HAV1L, ZFAND4, ZNF165, ZNF274, ZNF454, ZNF703, ZNHIT3, ZPBP2, ZSCAN5B, ZSWIM6

Column: ADVS-8-2101458-s013.xlsx-S_Table_8_3_GSE21032-Unnamed_230
Caption: Supporting Table 8.3  Click here for additional data file
Genes (339): ABCB7, ABTB2, ACP2, ACSS1, ADD2, ADRM1, AKAP11, AKAP12, ALKBH3, ALPG, API5, APOLD1, ARF6, ARHGEF10, ARVCF, ASB6, ASPM, ATP5PB, ATP6V1A, B3GALNT1, B4GALT2, BCL2L1, BCL2L2, BCORL1, BEX3, BICRAL, BRAF, BRCA2, BTG2, BUB3, C5, CACHD1, CACNA1D, CAMSAP1, CAND2, CAPN6, CASP1, CAV2, CCDC107, CCL13, CCL19, CCL5, CCND1, CCR2, CD109, CD320, CDA, CDC42EP3, CDK19, CDKN1A, CEACAM5, CELF2, CGB5, CHAF1A, CHD1L, CHI3L2, CHST2, CLCN5, CLDN18, CLDN7, CNN2, COL5A2, COL5A3, COL6A2, COPA, CORO1C, COX18, CTBP1, CTSB, CTSE, CUTA, CXADR, DDX31, DGCR2, DHRS7B, DHX35, DLGAP5, DMWD, DNAJB6, DPH2, DUSP1, DUSP9, EBP, ECD, ECI2, EDN1, EIF2S1, EIF3A, EIF3I, EME1, EMP2, ENAH, ENDOD1, ENTPD2, EPRS1, ERBB2, ERP29, EXTL3, FAM162A, FAM177B, FAR2, FARP2, FBLL1, FBXO5, FBXW11, FCAR, FILIP1L, FOXC2, FRMD4B, FRYL, FSCN1, GABARAPL2, GAD1, GALNT1, GCH1, GDF10, GHRL, GLCCI1, GLS, GNA13, GPR31, GPX2, GPX7, GRB2, GRM5, GSTT2, HDAC9, HEBP2, HHEX, HINT3, HOOK1, HOXA4, HPS3, HSPD1, HYCC2, IDH1, IER5, IFIT2, IFRD1, IFT81, IKZF3, IL11, INHBA, INSL5, IPO5, ISG20, ITGAV, ITGB5, ITPR3, JADE2, KCNMB4, KDM1A, KDM6B, KITLG, KLHL21, LRPPRC, LRRC71, LSM5, LTB, LYST, MADD, MAFG, MAP2K1, MAP3K5, MAST4, MCM4, MCM6, MED9, MEF2C, MEGF9, MELK, MICAL1, MMP2, MOAP1, MPDZ, MRC1, MRPL54, MSANTD3, MSH6, MSI1, MTM1, MYH9, MYL9, NDUFB7, NDUFS6, NEU1, NFIA, NIPBL, NNT, NOA1, NOVA1, NR1H2, NUCB2, NUP107, NUP54, NXPE4, OAS2, OCA2, OMG, OPLAH, OPRPN, OR2H2, OR51B4, OR5V1, OR8B3, ORMDL2, OSR1, OXCT1, OXTR, P2RY14, P3H3, PALD1, PARD6B, PAX4, PAX5, PCBD1, PCDH11Y, PCDHA5, PCK1, PCSK6, PDLIM3, PELI1, PGAP6, PGM1, PHC1, PI4K2A, PKIB, PLAUR, PLPP1, PMAIP1, PNPLA6, POC5, POGLUT1, POLA1, PPP1R12A, PPP1R12B, PRDX3, PRIM2, PRKACG, PSMC5, PTGES, PTPN3, RAB14, RAB42, RAD51AP1, RAD51C, RAD9A, RANBP6, RBM28, RELB, RGR, RGS9, RHOT1, RND1, RPAP3, RUBCN, SAC3D1, SAMHD1, SELENOP, SEMA6D, SERINC3, SERPINE2, SETX, SFTPC, SFTPD, SIRPA, SIX2, SLC10A1, SLC16A3, SLC25A11, SLC38A10, SLC7A5, SMG1, SNAP25, SNED1, SNRPA, SNRPC, SNX1, SNX2, SOAT1, SOD2, SPAG9, SPCS2, SPIN4, SRC, ST14, ST6GAL2, STAT5A, STK11, STK17B, SYNGR2, SYT12, TAL1, TBC1D2B, TBX2, TCL1B, TEAD4, TFB2M, TFPI2, TLE1, TLE4, TM4SF1, TMC6, TMEM170A, TMSB10, TMT1A, TNFAIP8, TNFRSF10D, TNS1, TOP2A, TOP2B, TPR, TRIM2, TRIM23, TSHZ2, TST, TXNIP, UBE2E1, UBE3B, UPK3BL1, USP18, UXS1, VDR, VEGFB, VRK1, VRK3, VSIG1, WBP4, WDR33, WDR46, WIPI2, WNT2B, ZCCHC14, ZMYND10, ZNF157, ZNF23, ZNF362, ZNF623, ZNF747

Column: ADVS-8-2101458-s013.xlsx-S_Table_8_3_GSE21032-Unnamed_231
Caption: Supporting Table 8.3  Click here for additional data file
Genes (334): AAK1, ABCC6, ACE, ADCY6, ADRA1A, AHCYL1, AIMP2, ALDH16A1, ANO1, ANXA1, APBB1, ARHGEF40, ARL4C, ARTN, ATG13, ATN1, ATP6V1G2, AZGP1, BASP1, BATF3, BAZ1B, BCAR1, BIVM, BRAF, BSPRY, C11orf58, C14orf93, C1R, CACNA1E, CAPRIN2, CAV1, CBX3, CC2D1A, CCK, CCNB2, CCNE2, CD164, CD200, CD3D, CD44, CD84, CDC27, CDC42EP4, CDH5, CEP152, CEP72, CEP85, CERS6, CFB, CFLAR, CLDN11, CNN1, COL4A1, CORO1A, CPSF4, CREBZF, CRIP2, CROT, CST2, CSTA, CTPS1, CTSB, CTSD, CTSG, CTSS, CYCS, CYLD, CYP7B1, CYTIP, DEFA1B, DEGS2, DENND5B, DHFR, DHH, DNAJC9, DPYSL3, DUSP1, ECI2, EFHD2, EGLN3, EIF5, EMG1, FADS3, FAM184B, FAM219A, FAM9C, FAP, FBP2, FCRLA, FEN1, FGFBP1, FILIP1L, FMO2, FRZB, FSD1, FSTL1, FYN, G6PC3, GAL3ST1, GCGR, GCNT2, GDF10, GJD2, GLA, GLT8D1, GNG7, GNS, GPRASP2, GRM2, GSTP1, GTPBP10, GTPBP6, GZMB, HCN2, HDHD2, HERC4, HEY2, HHEX, HLA-DQB1, HLA-DRA, HOXC4, HPCAL1, HS6ST1, HSPA2, HSPE1, ICA1, ICAM4, IER3IP1, IFIT1, IFNB1, IGF2BP1, IGF2BP3, IGL, IKZF1, IL31RA, IL7R, ING3, INSL6, IPO5, IRF7, IRX5, ITGAL, ITPKB, IVNS1ABP, JADE2, KAT6A, KCNN1, KCNQ4, KDM2A, KIZ, KPNA5, KRT23, LARP1, LEF1, LMNB2, LPAR6, LRIF1, LRIG3, LRRN1, MAG, MAGEE2, MAP2K3, MAPK11, MAPK13, MAPKAPK3, MCM5, MCMBP, MEGF11, METTL1, MIB1, MIDN, MMP8, MMUT, MOK, MPRIP, MRPL19, MRPL38, MRPL39, MRPL57, MRPL9, MRPS6, MRS2, MSX1, MT-ND4L, MTERF4, MTFR1, MTX3, MYL12A, MYL2, NDUFB1, NDUFS6, NEU2, NEUROD2, NFATC1, NFYA, NOXO1, NPY1R, NPY5R, NR1H4, NRG1, NSUN2, NUCB1, OLAH, OMP, OR13D1, OR8A1, ORMDL3, OXR1, P2RY1, PARD6A, PARM1, PBK, PCDHA6, PDE5A, PDE6D, PHB2, PLPP1, PLXNA3, PMM1, PMS1, PNPLA8, PNRC1, POC1B, POLA1, PON2, PPARD, PPP1R7, PPP2R2A, PPP2R5A, PRIM1, PRKAG2, PRKCH, PSMC6, PSMD8, PTDSS1, PTGS2, PTTG1, PURG, RAB35, RAB6C, RAB8B, RABEP1, RABGGTA, RAD54B, RAD54L, RBM14, RELL1, REPIN1, RHO, RNF24, RPL30, RPL32, RPL37A, RPS16, RTF2, SAMSN1, SAP30, SCG2, SCRG1, SDHB, SDK2, SEMA5A, SERTAD1, SIDT1, SKIC8, SLC11A2, SLC16A3, SLC25A17, SLC25A35, SLC25A6, SLC30A1, SLC38A2, SLC39A14, SLC67A1, SLC6A5, SMARCA2, SMOX, SNRNP70, SNRPB2, SOCS3, SOSTDC1, SPINK2, SPON1, SPRY2, SSBP2, ST3GAL1, ST3GAL6, ST8SIA2, STOM, SUCO, SULF1, SULT1A2, SYNDIG1, TACC3, TCEAL7, TCF4, TENM2, TFAP4, TGFB1I1, TGFBR1, THYN1, TK1, TMBIM6, TMEM138, TNFRSF17, TOP1, TOP2B, TRAPPC10, TRIM37, TSHZ2, TSPAN7, TST, TTN, TYSND1, UBE2E1, UBE2N, UBL3, UGT8, UTP3, UTY, VIM, VKORC1L1, WASHC3, WNT5B, YWHAH, ZBTB18, ZC3H4, ZFAND5, ZFP37, ZNF148, ZNF211, ZNF367, ZNF397, ZNF91

Column: ADVS-8-2101458-s013.xlsx-S_Table_8_3_GSE21032-Unnamed_232
Caption: Supporting Table 8.3  Click here for additional data file
Genes (324): ABCG1, ABHD17A, ACACB, ACAD10, ACRBP, ACTA2, ACTG1, ADAD1, ADAM12, ADAMTS2, ADCY3, AFF1, AGO2, AHCTF1, ALCAM, ANKRD29, APOC2, ARAP3, ARRDC3, ARVCF, ASB13, ASB6, ATM, ATP5MC2, ATP5MC3, ATP7A, ATP9B, B4GALT5, BAX, BCL2A1, BCL2L1, BCL7C, BEX1, C11orf58, C1orf216, C4BPB, CARHSP1, CCNC, CCND1, CCND2, CCP110, CCR6, CCT7, CD164, CD28, CDK16, CDKN2B, CEBPA, CENPM, CETN3, CFL2, CH25H, CHI3L2, CKS1B, CLNS1A, CLSPN, CLU, CNN1, CNOT2, COL9A3, CORO1C, COTL1, CPB1, CPEB3, CREB3L2, CREBRF, CREBZF, CTBS, CTPS1, CTSO, CXCL5, CXCR2, CYP4V2, DCAF4, DDIT3, DEFB4B, DHCR7, DIDO1, DOCK5, DOCK9, DOT1L, ECI2, EHBP1, EHD3, ELAVL2, ELOVL6, EMP3, EPG5, EPRS1, ERCC1, F5, FAM217B, FASTKD2, FBXO34, FCRL4, FCRLA, FEZF2, FGB, FGF1, FNBP1, FPR3, FREM2, FRZB, G3BP1, GADD45B, GAS7, GATAD2A, GLO1, GMFB, GMPR, GMPS, GNAI1, GNG10, GNS, GPATCH4, GRAMD4, GREM2, GRID2IP, GYG2, GZMK, H1-1, H2AC20, H2BC5, H4C2, HDAC9, HELB, HEY1, HLA-DRB4, HMGCS1, HOOK1, HSD17B11, HSPA13, HUNK, HYAL4, IGF2, IRS1, IRX6, ISM1, ITGA6, ITGB5, KAT6A, KCNMA1, KCTD12, KIF4A, KIR2DL1, KISS1R, KLHL13, KLRC1, KRTAP13-1, LAMA5, LCP1, LGALS1, LGMN, LHPP, LIMK2, LRRC14, LRRFIP1, LSM3, MAF, MAGEA12, MAK, MAOA, MATN3, MCC, MED29, MET, MLKL, MMP1, MORF4L2, MRPL48, MSH3, MT1X, MYB, MYL12B, MYRF, NCF2, NCK2, NDUFA8, NFYA, NLN, NNMT, NQO1, NR2F2, NRIP3, NRP1, NSF, NUPR1, NUSAP1, NXF1, OAS3, OGFOD3, OLFM2, OLFML2B, OR52A5, OR6C1, P2RY2, PARM1, PECAM1, PEX3, PFKL, PHC1, PIDD1, PLAU, PLEKHO1, PLIN3, PLXNC1, PMAIP1, PMM2, POLD2, PPBP, PPM1B, PPM1E, PPP1R14B, PRKACA, PRKACB, PROK2, PRR16, PSMA4, PSMC3IP, PSMD1, PTGES, PTGR1, PTGR3, PTGS1, PTP4A1, R3HDM4, RAB31, RAC3, RALYL, RASL11B, REG1A, REP15, RIDA, RLN2, RPL14, RPL36A, RPS15A, RPS26, RPS28, RPS6KA1, RUSF1, RXYLT1, SAC3D1, SAMM50, SEC22A, SELENOP, SEMA3F, SERPINB10, SERPINB3, SERPINB6, SERPINE1, SH3PXD2A, SHCBP1, SHMT2, SIRPB1, SLC16A3, SLC25A40, SLC28A2, SLC35A3, SLC45A3, SLC6A13, SLC7A5, SLCO4C1, SMOC1, SMTNL1, SP110, SPNS2, SREK1, SRM, SRSF5, SRSF7, ST6GAL1, STAM2, STARD3, STRN3, STX1A, SULF2, SUMO1, SYN1, SYNCRIP, SYT11, TACC3, TBC1D7, TCF4, TDRD9, TENM1, TENT5C, TERF1, TINF2, TMC4, TMC6, TMPO, TNF, TNFRSF11A, TNPO1, TOP1, TOP2A, TP63, TRIP10, TSPAN11, TSPAN5, TSPYL2, TSTD1, TTL, UBE2G1, UBE2U, UBL3, UPP1, USP15, WBP11, WDR11, XRCC3, XYLT2, ZC3H3, ZDHHC21, ZDHHC9, ZFAND2B, ZMIZ1, ZMYND8, ZNF2, ZNF253, ZNF534, ZNF77, ZWILCH
